Paper: PMC7859440
Source: Rummagene, which extracts columns of genes from supplementary tables. Genes are given as human symbols even where the study used another organism, and not in the table's order.

Column: fphar-11-620197.nxml--Genes
Caption: EC50 was estimated to be 0.5 and 1.56 nM for CYP1A1 and UGT1A1, respectively (**Table 4**)  The EC50 of gene inductionCYP1A2CYP1A1CYP2B6CYP3A4CYP2C9UGT1A1
Genes (6): UGT1A1 CYP2C9 CYP2B6 CYP1A1 CYP3A4 CYP1A2
